Gene lists read by software from the paper's tables and supplementary files (Rummagene). Names were converted to human gene symbols, whatever the organism studied; row order is not kept.

Genes (5): C3, C6, C2, C5, C4A
Column: 216_2014_Article_7959.nxml--Abbreviation
Caption: stationary phases, size of silica particles, column dimensions, and manufacturer are presented in Table **2**  The types of stationary phases used in the investigations together with silica particle size and column dimensionsC1C2C3C4C5C6

Paper: PMC4206774
